Source: Rummagene, which extracts columns of genes from supplementary tables. Genes are given as human symbols even where the study used another organism, and not in the table's order.

Genes (6): MMP1, MMP10, MMP11, MMP12, MMP3, MMP7
Column: ol-12-04-2403.nxml--Gene
Caption: Primer Premier 5 software (PREMIER Biosoft, Palo Alto, CA, USA) and are presented in **Table II**  Primer sequences used in quantitative polymerase chain reaction analysisβ-actinMMP1MMP3MMP7MMP10MMP11MMP12

Paper: PMC5038516
